Gene lists read by software from the paper's tables and supplementary files (Rummagene). Names were converted to human gene symbols, whatever the organism studied; row order is not kept.

Genes (13): CD274, CD40, CD5, FLT3LG, GDNF, IL10RB, IL12B, LTA, NTF3, TNF, TNFRSF9, TNFSF11, VEGFA
Column: sfaf223.nxml-Table_3-Unnamed_0

Paper: PMC12358798
